Gene lists read by software from the paper's tables and supplementary files (Rummagene). Names were converted to human gene symbols, whatever the organism studied; row order is not kept.

Genes (7): ARHGAP21 CRACR2A GALNT1 HRAS INO80C SCN8A TNRC6C
Column: 12711_2019_Article_474.nxml--Positional_candidate_genes_and_location

Paper: PMC6593552
